Paper: PMC8630011 (part 2 of 2)
Gene lists read by software from the paper's tables and supplementary files (Rummagene). Names were converted to human gene symbols, whatever the organism studied; row order is not kept.

Column: 41420_2021_761_MOESM3_ESM.xlsx-down_genes_in_shSFTA1P-2-gene
Caption: insights into the molecular function and downstream targets of SFTA1P, we performed RNA-seq in H1**2**  Supplementary Table 2
Genes (1359): ITGA6, RPL17, CCDC34, RAB9B, ZWINT, GLIPR1, KLC3, ECT2, HOXC9, RASGRP2, FDXACB1, GEM, GPD1L, DHCR24, PCGF3, CEP43, MBOAT2, TMEM107, GINS2, FTSJ3, G0S2, HASPIN, LONRF1, BASP1, DRP2, DUSP9, DLX2, TTC33, GDNF, RFC5, VSTM1, CRIP2, MARCHF9, WEE1, TSEN15, PTK7, ELK3, MNX1, AMDHD1, FIRRM, CDK15, MT2A, SIPA1L3, EMP2, ARHGAP29, SPCS3, UCK1, EXO1, HIPK1, H2BC14, PHLDA1, BAZ1A, DTL, PRC1, RADIL, NOL4, TOP2A, ZFAND4, TSPAN5, C1orf35, MYH15, DOCK2, SLC25A10, C8orf88, SMC1A, NABP2, NMU, MTHFD1, GNAQ, NAV1, SLC35F1, CSRP1, WDR43, GEMIN2, RASL11B, MSX1, SET, MEIOB, RFX2, TMSB15A, ANLN, CCN2, ZEB2, NUP43, IRF2BP2, FLNC, S1PR5, TLCD3A, TRMT1L, MLLT3, TMEM200B, CLSTN3, SPC25, ATP23, XPO7, KIF18B, PDLIM1, SNTA1, RACGAP1, LETM1, DLX1, PRKCE, IL11, TEAD1, PTTG1, RBMXL1, TMEM121, ZFP82, SDC1, BARHL2, ANO2, SLC30A9, SACK1D, GFPT1, NHSL2, CHST7, ADAMTS18, UBE2T, RNF157, DDN, CORO1A, PRXL2B, WIF1, TMEFF2, NEK7, CD24, STK17B, ELAVL1, TMPO, FBXO43, HROB, DHX40, SEMA4D, H4C9, TBX20, STAMBPL1, FAM167A, TOB2, MGAT2, RUMY1, ACTG1, SMIM14, PHC2, ATRIP, SMPDL3B, GPR161, ZMPSTE24, SCD5, RHOXF2B, IQCJ-SCHIP1, S1PR3, FAM184A, GINS4, ASRGL1, POLA1, AATF, YWHAZ, SMTN, MAP1S, ARHGAP22, CCDC74A, MID1IP1, DLL3, EIF5A, ATMIN, FSD1, SORD, MED30, DDAH1, LY6K, LRRIQ3, UPP1, DCLK1, HOXB2, EZH2, OIP5, ANTXR1, CDH2, GHDC, RABAC1, CEP85, AFAP1L2, HMMR, H4C4, SHB, SUMO1, RIBC2, GPRASP1, MGAT3, H1-10, GPR19, ITGB3, KLF2, MOB4, NTNG1, ZNF519, FBXO5, NCAPG2, KIF20A, TUBB6, CCNA2, CKS2, VIM, VEPH1, MYH10, PKP2, REEP2, H3C8, CISD3, DARS2, TMEM256, EPS8, GMPR, MCM10, MSMO1, TUB, IMPA1, DSN1, PAK1IP1, ZNF114, MDC1, H2BC17, CDCA8, DNAJB5, HIP1, CDK2AP1, H2AC8, MRPS27, NRG1, INAFM2, ILF2, C17orf75, TMSB15B, TCP11L1, CCNB1, C2orf72, NEU3, CANT1, MTHFD1L, NUDC, SORT1, CES3, GBX2, CDC20, HOPX, CTBP2, NSMCE4A, CSE1L, ZNF367, SSR3, ALDH1A2, AIF1L, TMEM123, MXD3, MOGS, ERVMER34-1, NEMP2, CAMKV, RGS7, PLPPR3, ISYNA1, RAD51AP1, FOSL1, HSPA2, LYAR, VASH2, SOHLH2, WDR54, ITGA4, POLR2H, MAGEA3, EFCAB10, RMI2, FAM131B, ESPL1, NOP56, HMGCS1, PPP5C, OPRK1, WWC1, MT1X, HYLS1, TRO, IGFBP4, NEXN, SLC7A2, KPNA2, SFRP1, MCAM, PEA15, STARD8, APAF1, PLEKHA1, NEURL1B, KIF15, H2AC4, RNPS1, TMEM200A, LARGE2, H3C12, C1orf21, GET1, SEPTIN3, ITGB5, TSPO, PACC1, NPAS1, OTUB2, PRELID2, KIAA2013, CENPI, MIS18BP1, TGFBRAP1, NUDT16L1, AURKB, TUBG1, IFT52, ISG20L2, MYLK, SHARPIN, KIF23, PALLD, PLEKHO1, SLC41A1, CDKN1A, TPX2, DERL3, C12orf75, GIPC3, ACP2, FRMPD3, SLCO4C1, TROAP, PGF, SIX1, MXRA7, TMEM98, UCK2, AURKA, PPP2R2A, FKBP1A, ENTPD5, RPS10, DUSP6, PDE4A, TMEM218, PAX6, FRMD6, CCDC88A, SYNGR3, CHAF1B, PRKCQ, KIF14, SHISA3, ARL4A, NEIL3, TNFRSF12A, GPM6B, ATAD5, COL25A1, C4orf46, ABCB4, DESI2, FKRP, GLDC, CABYR, SH3BP4, AP1G1, RHOXF2, TP53I11, CYB5A, KLHL14, TGFBR1, IPO5, POLR3G, DPYSL5, KCNJ8, BLID, TEX261, ANKRD16, ALYREF, ARHGAP19, AMIGO2, EIF4EBP1, LNP1, GUF1, PCLAF, NRN1, DCTPP1, CHML, H4C16, MESP1, GCSH, CPT1A, MOCS1, THSD1, STYK1, NUP155, CENPF, NEK2, DNAAF2, VKORC1L1, SLC13A3, FLT1, PEAR1, AKT2, TFDP1, MKI67, EDN1, ARHGAP31, KLF5, FZD3, KNL1, KCTD15, RNF38, TIE1, H4C11, MRM3, SH3BP1, GDA, MOK, SRRM3, HK2, PM20D2, CEP19, TTK, TERT, FBLL1, CHST6, ERLIN1, PRR11, BUB1, KCTD12, SLC15A4, NCALD, AKAP19, ZNG1F, PPP3CC, BRI3BP, H2AC12, CDC45, H2AC20, MPZL1, ARL2, IL18R1, RAB3B, IER5, DEPDC1B, PALM3, CDK2, MCOLN2, NEFH, JAKMIP2, PRDM1, HMGA1, IDH1, TBC1D31, IDI1, EFEMP2, FOXM1, PPP1R35, FDPS, CDKL1, TOR1A, RND2, ERCC6L, POU3F2, ABCB10, PITX1, FOXD1, HMGB2, EZR, TIPE1, H4C3, RPGRIP1L, ANKRD31, SINHCAF, CENPK, CAPN5, GJA1, COX20, CKAP2L, SP9, CAV1, GNB3, MOB3B, OCLN, USP44, SRM, FKBP1C, MTR, SAE1, LMNB1, POC1B, SNAPC1, GFOD2, SOX2, CENPV, FJX1, FHL1, PABPC1L, CR2, VAV3, RPL7L1, CDS2, DLGAP5, DIAPH3, KCNG1, GFRA1, PIGA, CNIH4, DENND2A, GRB14, MTFR2, NSUN7, XRCC2, TDRKH, CFD, HMGB1, TCF3, DPYSL3, POGLUT3, GAMT, PTPRN, NIN, DBF4B, CD40, PARN, WDHD1, BSPRY, CCNF, ASPM, NUF2, PSMG3, NKX2-5, NUDCD2, RFX3, NPNT, PSPH, CCNE2, ZNF385B, ISL2, PPP1R14C, H2BC9, LRRC59, SALL3, SCLT1, SMAD5, XTBD1, PDGFRL, SLC4A8, H2BC15, FABP5, CFAP119, EXOSC5, TMCO6, PRR3, CDKN2C, PRSS12, FAABTP, GABRQ, DCK, RAB23, ATF7IP2, GTSE1, BATF3, PSIP1, RCN3, NUAK1, PYCR1, SNRPA1, ANKRD40, DPF3, CENPU, ARHGEF39, TNFAIP1, ZNF582, TK1, LZIC, MARCKS, PPME1, AARD, MCM3, AKAP5, CCDC77, FHL2, H1-3, SMARCC1, SLC25A29, BZW2, SYT17, SERTM1, CCDC62, RBPJ, TICRR, HLTF, PBX3, TAF5, DNAJC18, MYC, EFNA3, SLC33A1, F12, GINS1, UBE2D2, ANAPC13, NHERF2, EFNB1, JPH1, DEPDC1, UNG, RALGAPA1, SPIN4, RSKR, LRRCC1, PMP22, CHRD, PHC1, PARP1, PA2G4, RAB39B, JCAD, PTMA, KLHL23, INCENP, CIP2A, BCAT1, PASK, CLSPN, EMC9, CDK16, SCHIP1, PAK3, PARM1, C21orf58, CCN1, CCDC88C, SAMD3, MNS1, MVK, ESX1, FANCC, ANOS1, GRK3, DNMT3B, NCAPH, IKBIP, SEMA7A, ADGRB2, NEGR1, SLFN12, WNT10B, DEGS1, AGAP2, AHCTF1, CDC42EP1, SLC7A5, SKP2, PEX19, TMEFF1, CEP78, MCM7, LRRC45, DCLRE1A, PPP4R4, SPTB, CD200, SHCBP1, TPST1, RNPEP, SGO2, UBE2A, SSTR2, UBALD2, PSAT1, RNF26, NT5M, H1-5, ORC2, AP1G2, HS3ST3A1, ZMYM1, TUBB, HOXC4, SEMA4G, HMX2, CREBL2, DNAJC7, HS3ST3B1, SAMD4B, DISC1, ZNF730, CTNNA1, ADD3, H3C13, GOT2, GABBR2, PBK, CEBPG, MYADM, CALD1, SNX22, SELENON, PDE3B, ZNF853, CCNB2, MON1A, TSPAN15, RPL22L1, DENND5A, KIF22, ASTN2, SLC16A9, ARHGDIB, MTERF3, CNOT9, DOK1, PRPF4, NOTUM, FDFT1, FYCO1, UBE2E2, ZDHHC19, DAB2, INSIG1, SLC22A31, CSPG5, CHAC2, TBP, IGFBP2, SMIM3, DUSP19, RND3, SPAG5, DACT3, VDAC1, EAF2, PAICS, VMA21, RASGEF1A, ZNF100, MTCL2, SEPHS1, IL13RA2, CAMK4, GORASP2, PPP2CA, TSHZ1, H4C12, ARMH4, ANKRD1, CDR2, PHKA1, SRSF12, ARL6IP6, H2BC26, SPDL1, JAM3, H2AC15, GPR63, ICMT, LIN7A, AK2, IL12A, STON1, CARD8, MTMR1, BOP1, EIF3F, CHN1, GXYLT1, SCN2A, SGSM2, DMAC2, SPMIP4, RAD54B, SLC1A5, CCDC80, MAD2L1, ACAT2, BLM, KIF1A, LRRC3, CEP97, CYP51A1, C5orf34, SHMT2, BCL2, H3C2, DENND10, RUMY4, MACIR, CCDC138, CREB3L1, RUMY2, LYPD6, PNMA2, PINX1, SIMC1, EMB, FUOM, SLC36A4, TMEM60, ISCA2, UBQLN2, BCL11A, REEP1, TXNDC12, CD320, GMNN, FBXO2, CALCB, EFNB2, CDCA7, CCM2L, ELOVL6, POLH, KHDRBS3, CCDC74B, VGF, HJURP, CD274, CARHSP1, GTF2H5, RFC2, FRMD4A, VAT1L, ZNF556, TUBA1C, H4C1, TNC, FOXP1, KCNJ11, ASF1B, DNA2, BARD1, STIL, H2AC13, LRP2, RTN4IP1, C1QBP, ARHGAP11A, MIIP, EXOSC2, ORC1, H2AC11, RPL39L, NCAPD3, TSPYL4, LRRC20, RNF150, ALDH2, FAM107B, NRGN, LYPLA2, MTX1, HPCAL4, TEX19, FHOD3, CXCR4, PTMS, RBBP8, NKX3-1, TNFRSF11B, CPXM1, NLRP3, E2F8, OPN3, BMP6, SLC39A6, ACBD7, KIF26A, GLI1, OAZ1, DCLRE1B, RXYLT1, MARCHF4, ZFPM2, SLC2A4, SCRN1, FKBP10, UBE2S, INSYN2B, NDRG3, SMC2, NPR3, CA2, NET1, TBCB, HSD17B6, FAF1, TDP1, CCDC50, CARMIL2, ODC1, ZNF579, HNRNPA1L3, GADD45A, NCAPG, KCTD14, PNP, DCHS1, LEF1, G2E3, PDE7A, LAMP3, C1orf115, ADAM15, AK4, PKIA, DSCC1, FKBP9, MSI1, DCPS, KCNS3, ZNF775, NUDT11, GFI1, CDCA2, LOXL3, CTXN1, MARCHF3, XRCC3, HAND2, CHRDL1, POMZP3, PSTPIP2, CCDC85A, ZIC1, GALNT8, NLGN2, STC2, F2RL1, OLA1, CYP11A1, RUBCNL, BEX5, CMBL, ROR2, H1-2, MZT2A, KDR, APC2, TPPP3, RRAD, LRRC23, IL27RA, H4C2, SLAIN2, TUBA1B, CRMP1, YBX2, CCNA1, MAPKBP1, GDF7, PLAT, SKA3, SPATS2L, KDM4D, GDF11, NETO1, C18orf54, SLCO4A1, CENPE, KNSTRN, ABHD15, BOLA3, MYH9, RUMY3, DIPK1B, ANXA6, STX11, HELLS, C1QTNF2, UBE2D4, POP7, GOT1, ITGA9, SLC19A2, UBE2E3, CRY1, STARD5, RIPOR1, EBP, PPM1E, POLD3, H2AC14, RIMKLA, GPR137C, F2R, TMEM65, FKBPL, CACHD1, CARD19, SERTAD4, FBXL14, VAPA, GDAP1, RTKN2, PLAC8, RRM2, ZNF850, DBF4, SQLE, SH3BGRL2, CHCHD3, MTRR, H2BC12, DRAXIN, NFKBIE, SOAT1, OR2W3, PKMYT1, SLC16A12, GRSF1, ANP32A, FBXO21, EFNA5, CDKL5, ARPC1A, BNIP3, H3C7, PPIL1, GPR3, CHD1, MORF4L1, NARS2, H2AC16, FBLN1, BORA, WNT5A, UAP1, SSRP1, ATP12A, TRAK2, TMEM18, PRTFDC1, SLC4A7, HEG1, SNX5, TMEM177, ETNK2, H2BC11, ACSL4, BNIP3L, CCP110, IQGAP2, USP43, ALKBH5, POLE2, CDV3, MMD, SENP3, SLC6A17, GUCA1B, FREM2, WSCD1, WNT5B, H4C5, GPSM3, RAD54L, CD44, DZIP1L, ROCK2, TCF19, ERBIN, MPDU1, UHRF1, GPR158, DDR2, LYRM7, SGCB, NXPH2, RAB39A, MDK, NRP2, H4C8, IKZF4, MAP1B, STON2, TEDC2, CIAO2A, EME1, DOC2A, SRP68, YPEL1, TIPIN, MRPL17, PHF21B, UBTD2, ARHGEF25, RASSF2, ULBP1, NDC80, HFM1, SMIM45, ANP32E, CCT2, G6PC3, H2AC21, MTBP, DIXDC1, CIAO2B, SMC4, DTX4, ST6GALNAC3, LRCH2, GLO1, NTM, TNFRSF9, GNG4, CEBPZ, H2BC18, SF3A3, H2BC21, PLPP1, SGO1, H2AZ2, QTGAL, DHFR, SAP30, MANEAL, TBC1D4, LRRC8C, CDIN1, MCM6, NDUFV3, WASF1, SHKBP1, HBQ1, ATP1A3, H3C10, RFX7, SP140, STARD13, RAB26, ZBBX, TRIM59, EGFLAM, SFXN1, CCDC181, KIF11, REPS2, KIF5C, OSGEPL1, CPM, RAPH1, BUB1B, MYCBP, BRSK1, NFATC2IP, CPNE3, EYA1, PRMT5, NDRG4, RUVBL1, SRD5A3, ILK, CXXC5, PIANP, KIT, ZBTB8B, H2BC13, TMEM160, RAC1, IMPDH2, ZNF275, RRP1B, EAF1, RHNO1, TUBB2B, TACC3, ACD, ZBED8, CDKN3, FGF11, FAM216A, ELOVL5, GAS2L3, MYPN, MYB, SERPINB7, RAD23B, PLK1, IQGAP3, GADD45B, GCH1, CIPC, DHTKD1, SLAIN1, JDP2, ALCAM, FANCG, WRAP53, XPNPEP1, CAND2, FAM89A, PRRC2A, LGI2, STAC2, TYMS, PSRC1, PAGR1, MLKL, PLCB4, MMAB, MND1, TTF2, YIPF6, CHRNA5, AFAP1L1, P3H3, CLDN10, ORMDL2, CDK1, SIM2, KCTD19, HSD17B7, TIMM17B, PALM2AKAP2, CHST14, CERCAM, CDC6, CNNM4, HES7, KHK, PLAU, NUSAP1, CKAP2, H1-4, SPMIP8, PIMREG, EPOP, RIMS3, POPDC1, CEP55, MELK, KIFC1, CETN3, FBXL7, SEC31A, CYP26A1, TAC1, EXT1, KLRG1, SERPINA1, FRMD5, RAB6B, SHISA8, KIF17, CDC25C, AFDN, CCNB3, SLC2A1, GID8, NACC1, NTRK1, OSBPL6, RBP7, RBM20, POLA2, BIRC5, SLC39A14, JAM2, C1QL4, PIF1, ZDHHC13, PAQR4, KCNMA1, NCEH1, NUTF2, NPM3, AXL, CEP41, SLC27A2, PSMB7, MOCOS, GTF3C6, MTHFD2, TNPO2, MLLT11, DUSP5, FADS1, PYGL, PTGR3, CENPA, SNAPC5, DZIP3, TBX1, HGH1, ETS1, NID2, FASN, CDCA5, TMEM39A, FAM124A, CAV2, MAPK6, FOXF1, CYFIP2, CCBE1, FARP2, H2AC6, LIMD2, FSTL1, SRI, DYNLT3, VCAN, PITPNC1, SKA1, AMOT, KIF4A, UBE2C, AAK1, ZFYVE21, LDB2, EFNA4, PKM, PRDM4, GLS2, MSN, NUP35, CTDSPL, IRF5, MRPL57, RANBP1, SYCE2, KCTD9, SAA1, SPA17, MCM2, PRIM1, PURG, CERS1, H2BC5, SEC13, MYH3, GPC5, EXOSC8, TC2N, POMT1, GALNT16, NTMT1, WDR76, CIT, SEMA6A, DPF1, CDCA3, IRX5, AZIN2, HMGB3, CLIC4, RGCC, NCAPD2, PCNA, WDCP, DMC1, AK7, TMEM216
